Paper: PMC3744600
Gene lists read by software from the paper's tables and supplementary files (Rummagene). Names were converted to human gene symbols, whatever the organism studied; row order is not kept.

Column: v1.xml-Table_2-Gene
Genes (14): ABTB1, GPR25, ZNF384, SPATA12, LIM2, CBFB, LRRC32, NCBP1, GPR15, POU3F1, HNRNPUL1, AKT3, F2RL3, OR2B6

Column: v1.xml-Table_3-Gene_Locus
Genes (18): SLAMF1, TM4SF19, MYLK, CEBPE, F2RL3, TIPARP, ARHGAP25, ORAI2, NCAPD3, FNDC8, CNTNAP2, GPR15, LIM2, LRRN3, AHRR, ADHFE1, FASLG, APBA2
